Gene lists read by software from the paper's tables and supplementary files (Rummagene). Names were converted to human gene symbols, whatever the organism studied; row order is not kept.

Genes (1798): GFI1B, TRPV3, MPPED1, TMEM169, CFAP144, HRH4, LAMA5, UCKL1, FEM1C, PROP1, MIA3, SVIL, SGTA, KATNB1, GLRA1, SDC4, RAB3A, PARN, JAM3, THBS2, NR4A3, ITGAD, ELOVL7, NAPA, OVOL2, PDPK1, PI4KB, IBTK, PNPLA8, SERPINA9, PCNX2, WHRN, LRTOMT, ZNF521, IRAK3, KIAA1217, TNS1, KREMEN2, FYN, DEFB103A, ISLR2, PTCHD3, PSMF1, KCNK17, OXER1, AMER1, SLC22A23, SGO2, RNF215, ZNF354A, DIAPH3, NTNG2, EIF4E1B, SPI1, FAM135B, EEF2KMT, NTMT1, PPP2R5E, NTM, PAPLN, NDUFV2, GPR4, PAQR7, DEFB127, H2AC4, SIRPA, ZNF804B, ITGB5, IMPACT, NDN, HRCT1, JAM2, PDE4B, SPTB, CARMIL3, SLC45A3, E2F2, KCNJ1, ZMYND11, RAPGEF1, ZNF573, MAPK10, NIFK, TNFRSF11B, TLE1, ESAM, TAS2R60, MARK4, MOSPD3, TRPC1, SLCO2B1, SYNE2, SLC7A14, ROBO2, SART1, LRRC15, GSC2, VPS41, ZMYND8, INHBC, TAAR2, GLT8D1, SDCBP2, PTH1R, DTNB, MICA, ZNF197, RAB3IL1, OR7D2, IGSF1, ZNF165, RASGRP1, PCSK6, FAT3, LIN52, PISD, PRR5L, FREM2, HOXD8, HESX1, SCGB1C1, EXOC7, GGT5, GALNT15, RORA, PECAM1, MTMR4, RBM47, KCNQ2, SCAMP3, DNM3, GOLGA6B, PRELID2, DGKH, RAB6A, IGSF8, NDUFS8, ZKSCAN7, NKRF, TMEFF2, PRSS2, EOMES, GCNT2, OLIG2, GLIPR2, LAPTM4A, POLR2C, PCGF2, PRP4K, RFT1, HFE, ITGA1, SFT2D1, ETV4, IFNAR2, TARS2, TFE3, SLC7A2, GPS1, MKNK1, ZFAND6, GSTT4, KAZALD1, RXRG, MFAP5, RALBP1, GUCA1A, MOCOS, DSCAM, PMAIP1, UBAP2L, ZNRF3, NEGR1, PJA1, MVK, MS4A2, PARS2, PPP1R7, ZNF599, REG3A, GDPD5, SLC9A3, ZNF558, TRIM4, RNF186, MC2R, MYC, SCUBE3, TCEAL8, SLAIN2, EIF4G2, TFPI, NDUFB11, GPR35, MITF, DHX16, TSPAN18, DAW1, SLFN13, NOC4L, SVEP1, SNX20, ZNF385D, PTPRM, DPT, OR10H2, GNG5, RTN1, RGS22, SGCA, NUMBL, ELP2, DPEP2, NCKAP5, LIMK2, POU2F1, RTN3, KDR, PAQR8, FAM107B, SLC7A1, THSD7A, LMX1B, NCAPD3, RGN, HIF1A, PCLO, PSG6, KCNAB1, UROS, GSTM2, EGFLAM, TOB2, SKOR1, MMP28, TUBB2B, TBC1D7, TAL1, RPS6KA5, ZNF777, HAUS7, NPL, INTS8, RFPL2, CCSER1, ITIH1, HADH, PEAR1, GSN, GLI2, NUP133, DDX17, FGF1, PDPN, PTPN5, TMPRSS7, MLX, VCF2, ITGAL, FHIT, TDRD7, ECH1, SPIN2A, HTN3, OTOL1, ATP5MK, HNRNPA0, MAP3K3, GRIN1, PTN, TNFSF14, DDX47, SP6, SOST, SLC5A4, PLEKHA6, XBP1, SRPK3, HBP1, HDAC3, TACR3, FAM13B, LMO1, PLOD2, KLHL29, RCN2, GSC, PIAS2, MGMT, SRPX2, PACSIN3, PNPLA7, MARK2, SOD1, CCNQ, HCFC1, FAM120B, PKIB, ZNF492, ROR1, NTS, POMK, FNBP4, RAB11FIP5, MALL, HSD17B3, NCKAP5L, LSG1, SEMA6C, NTRK2, SERPINA1, SERP1, SLC30A1, TMEM163, MC4R, UBE2Q2, RNF145, MCRS1, TFEB, HOPX, RCOR3, FABP1, TBCCD1, ITGAE, GSDMB, DMD, NEURL1B, VCL, NDUFS6, SMPD3, GPHB5, GATA2, NBPF1, PHYHIPL, GPR141, PPP2R2B, PHF10, MIA, HPD, SCN1A, SLC22A13, RASSF2, FAM178B, KIF16B, EVPLL, ERH, NCOR2, RNF20, HOXC4, GPR151, TSPY3, OR1B1, ZBTB24, MYL1, MAST3, SCRN2, TBC1D16, ZFAND2B, STX6, SLITRK5, PLXND1, MORC1, SLC9A2, TMX4, ZNF706, DAZAP2, ZNF287, MTNR1B, ZNF670, TP53I11, GCNT4, UFD1, USP7, TBXT, TOP1MT, UPK1B, ROPN1, LAIR2, FREM3, CEP295, SAXO1, RIF1, KCNH4, TRIM64, SHCBP1, ATP23, PHF3, OR56B1, ZNF607, NDUFAF3, DCAF8L2, DGCR2, KIAA1143, GRK5, MRO, NMNAT3, NF2, RASGRP3, SEMA7A, PTGR3, SYT1, GOLGA4, PRRG1, PPP1R3D, MYCBP, NCR3LG1, WWP2, FNDC1, SATB1, FERMT3, RIPPLY1, ILDR2, UVSSA, EXT2, ZNF251, RBM10, RAPGEF5, MSANTD4, HTR5A, WFDC12, SRP54, KLHL15, LRRK1, SLPI, TPM3, ZNF704, KIF20B, SERPING1, NLGN2, MTERF1, SNX32, MYL2, KRT16, ZNF282, EML2, SNX3, MRS2, OR6C4, KIAA0513, SOD2, VEGFA, SLC27A5, SOCS1, TBC1D9B, PPIG, SLC1A3, RAB11FIP3, RNASEH2C, NEU4, PSD4, SNX14, DIRAS2, FCN2, PLPP2, FNTB, KIF26B, SIK3, ELOF1, FOXJ2, NOL7, ZFHX3, GRB2, TTC29, FOLH1, EDIL3, SEPTIN8, MKKS, PPEF1, GNG12, GPR78, SLC38A12, FOXS1, ECT2L, RNF216, SCARA3, FUCA2, SLC35H1, PTPN11, SEBOX, ZNF346, JAK1, TYR, ZNF32, METRNL, TRIO, NCF1, SIGLEC11, POLD2, SMARCAL1, EXOSC3, SEMA3F, DDX52, FMOD, OBSL1, SYNDIG1L, TP53TG3B, USP19, EPHA3, SMPX, NOVA1, THRB, PTGES, PPP2R3A, KIRREL3, ZNF180, SOX4, GGTA1, EGR4, FSD1, PRDM13, NCS1, SOX8, PTP4A2, MLLT10, RHOF, MAGEA1, DENND2B, PPIP5K1, IRF8, ADGRF1, LTF, TM4SF20, SLC25A28, EYA2, LYZL6, MYEF2, DGKA, LONP1, MUSTN1, SLC19A3, PIK3R6, DNASE1L3, FIGN, NR3C2, PSMC2, NINJ1, SH3BP4, TRIM3, PTK2, KCTD18, RIN2, SSX3, PRCD, GPR162, USP18, KANK3, FMO1, HEPHL1, TAS2R40, PUM3, GPRASP1, TPM4, SERPINE2, FRY, ODAD4, DNMT3A, MAPK4, GPSM2, GDA, SLC49A3, RAP2C, SMAD5, LCMT1, TRIM10, GOLGA6A, NCK2, RASSF4, DPF3, NKPD1, NR2F6, ICMT, MUC20, METTL17, TRO, INF2, OR6F1, FGD3, FOXR2, KCTD16, PNLIPRP1, IRF5, SELL, NLRP2, OR51E1, MYO1C, XCR1, PLEKHF1, SIAH2, GOLGA8B, OR6C74, VAMP8, SGPL1, PEX6, NKX2-1, DSC2, NUP107, KIR2DL4, THSD1, MBNL3, KIF13A, BLTP1, TAOK2, HOXA3, OR13C8, JAKMIP3, EIF4E, MTMR11, SERPINB9, PFKM, ZFYVE21, TM2D1, GLDC, GFI1, MRPS11, F11R, DUSP9, DUSP2, H3C14, DUSP26, ADGRG1, ZNF219, SORBS3, THTPA, SLC35E3, TENM4, MIER3, EFHD2, SCP2, IL1B, NCOA7, IMPDH1, FUT6, DEFB103B, RARB, ZNF837, YPEL1, IL17RE, PDE12, MAGI1, FSCB, MYOZ2, DHX33, UBALD1, WDR20, CFAP92, DLL4, MYLK, YIF1A, SLC6A9, PPP1R14A, KAT2A, TESK1, ZYX, TEX261, PLAC8, GMDS, UTP6, NEIL3, MRPS24, REP15, GSG1, KCTD3, INTS3, TULP2, TTLL13, VAMP5, IMPA1, MDGA2, TCAF1, TLR3, H3C12, PLPPR5, IYD, UBE2B, ADGRD1, HEMGN, SPEF1, UBE2G1, AGO2, ZNF782, VDR, IFT20, ZNF628, NRIP3, RTN4RL2, MTM1, SOCS3, PIK3R1, GLB1L, NBEAL2, SHISA2, TCEAL1, GADD45A, KRT72, PIK3C2G, CYRIB, IQSEC1, SMU1, PPP1R9B, ZBTB12, OVOL1, TXNL4B, ZBTB44, WNT2B, SMARCE1, IGFBP1, SH3YL1, MAB21L2, WDR13, FOXP4, ESCO1, TNFSF12, MCHR2, SLC39A11, NRF1, DGKK, LARP7, NSF, REEP4, TJP2, HLTF, TUT7, PGRMC2, ZDHHC3, FLT3, PURG, SYVN1, EMC2, FYRD1, HSD17B10, DSE, DBNDD1, SEMA6D, KDM2A, IL15, P4HTM, RECK, GRIK2, IRAG1, MATN3, DNTTIP2, OSBPL5, DGAT2L6, MED14, PHF20L1, ZNF83, MKX, GPR155, EFTUD2, PLXNA2, OR52K1, OR4C3, RBM19, SPR, TFAM, TOMM40, RIMBP3, NTNG1, ROPN1B, HNRNPH1, LDLR, ZDHHC19, STIM1, DCUN1D1, NBPF9, TMEM128, YJEFN3, LPCAT1, SKAP2, SNX15, TEAD2, EBAG9, SCAMP5, DYRK2, PCDH8, NFYB, ZBTB32, MIOS, TM9SF3, ZNF140, SPSB1, ZFYVE9, MAP3K20, HIGD1B, OR5L1, SLC7A6OS, RORC, LMO3, DKK1, TMEM167B, KRTAP10-6, PLCD1, FOSL2, ELAC1, ZNF479, YTHDF1, DOCK6, VPS8, NLGN1, DCLK3, GMFB, RAB2B, SINHCAF, MUCL3, RHO, FGL1, PSMD7, EXOC6B, NLN, PTP4A1, TMOD1, GALNT10, VWA3A, JADE2, TAGAP, PUF60, NOL12, IL11RA, PABPC1L2B, NECTIN3, HK2, GRAP2, RGS10, SERPINB3, PRDM8, SMARCD3, SLC22A4, PPTC7, SELENOI, IRX1, OGFR, PDRG1, SEPTIN3, MAT2B, GUCA2B, SAMD4B, DEFB129, WDR49, SYT8, ZNF784, NOP14, NFKB1, RPS27L, GP1BA, SFMBT1, NETO2, RPS21, USP3, YTHDF3, LAMB2, CRIPTO3, SAMD9L, FBXO9, SLC10A7, NPPA, ZNF267, FYB1, GABRA4, DNAH1, PARP3, HEBP1, RNFT2, ZNF362, ZNF70, NRBF2, IGF1R, LIN28A, MFNG, URGCP, EPS8L3, SRGAP1, DUS4L, KRT17, ESPL1, ZNF2, PAMR1, SKIC3, PLA2G3, EIF4E3, UNC5D, KRT78, NSD2, TCF3, SEC16A, TLNRD1, LHX8, FZD4, FGG, POLE, QKI, PTHLH, LRRN1, DPP10, FBXL5, SCYL2, RPP25, PAX9, TAS1R1, ITPR1, FBXO11, POLR3K, TUSC1, MAPK7, WWC1, DVL2, STK32A, PHTF2, PTPRE, SMARCA2, YTHDC1, MAGED4B, RENBP, PLAGL1, ZNF223, PDIA3, LELP1, EXTL2, GLMN, NFAT5, NAA50, XAF1, PXK, SKIL, EBF2, IQCH, MOB3C, ZNF367, SHC3, NACC1, DIRAS3, THRA, RIMS2, LMNB1, MED31, SLC2A3, TRIM65, PITX3, HCRTR2, PTGFRN, MICALL2, PLK1, HOXB3, SYT16, GTF2A1, DGCR6L, MGLL, FKBP4, PLEKHB1, STRC, IMPDH2, HOXC12, KCNIP2, P4HB, ZNF829, SYPL1, H2AC21, LIME1, TACC2, PDZK1, SAP130, NUDT14, KCNA1, DOCK7, DEFB104A, PIP5K1A, PHACTR3, PLAT, USH1C, DCAF4, SERPINB5, SLTM, PSMA8, SLC25A37, FOXF2, HLA-DOB, FOXF1, DMRT3, FGL2, ZNF397, QTMAN, NINJ2, GTSF1, EPB41, SPATS1, TRMT10C, MTSS1, OR13C9, KRTAP5-4, MDGA1, NOL6, SCUBE2, HECW1, VEZF1, SLC25A36, RSPH6A, TMEM141, ZNF324B, OR14I1, LRCH1, OR4C6, DLG5, SPPL3, ZNF727, XRCC3, GLT8D2, RFX5, RAI2, MED30, OR5J2, GPR88, KCMF1, UMODL1, TUBB6, SMARCD1, VWA3B, MAP10, ZFR2, HINT2, ZNF565, SIK1, PRPF40A, DDX31, ERC2, PRG4, LPIN3, TEX101, ZNF211, GRIK3, PRDM10, FMN2, ZNF667, PTPRR, WRAP53, FCRLB, KCTD1, PRICKLE1, SIRPG, FOXO3, PPP1R12A, SMAD1, PRKCH, SH3GL2, OR10P1, RHOBTB1, RPGRIP1, IL22RA2, IL1R2, SCNN1A, TSPY2, SLC44A5, USP13, OR10AD1, RLN2, KCNB2, BRD3OS, SELENOO, SERP2, SDF2, PYGM, NSD1, PCDH11X, HHIPL2, SSH1, RNF115, FRMD4B, RGSL1, VAMP3, DTX4, IL22, PIEZO1, MUC1, KRIT1, KIT, GJC2, ZNF544, NLRX1, TREM2, TEX264, HNRNPD, ESR2, ZBTB3, SRCIN1, BRINP2, PRAP1, MFSD11, RALGAPB, KRTAP5-7, DENND2D, LYN, UTP20, JPT1, ETV3, PALM, LCK, SPIDR, ZIC3, SNTN, OGT, PCOLCE, IFI44L, RIPPLY2, MANBAL, GLDN, MARCHF5, UGT2B15, PPM1J, PI4K2B, PLEKHA7, PTPN7, NT5E, SEMA6A, ARHGEF25, TMEM80, SAMSN1, MATR3, RPAP3, MYLK4, RUFY1, PTTG1IP, IRX2, PIWIL1, TGFBR2, LNX1, GSTA3, MFN2, ENKUR, METRN, MARCHF9, H2BC21, HMOX1, ZIC4, ROR2, GASK1B, LGALS3, IL16, POLR2B, TAF7L, ZFP41, KLHDC7A, PIGR, RNF207, ZNF697, RUNDC3B, FCRL2, YPEL2, KBTBD6, FN1, TBC1D3B, LRRC56, TUBA8, PLPBP, SMTN, PPP1R9A, HS3ST3B1, PEX12, OPN1SW, TNS2, DSP, MATN4, NCAM2, ONECUT1, PPP2R3B, PKD1L1, SH3D19, NDRG4, OR2T29, TRPM8, PRPS1, RND1, KCTD17, SNRNP25, LCE2D, ZCWPW1, PDLIM2, VPS25, IRX6, TRPV2, FBXW7, KCNA6, HAPLN1, OR5M9, STX3, TMEM14A, MEGF10, DTX2, OR1C1, LINGO3, SH2D4B, SLC6A15, HKDC1, IL17D, RPS17, PCIF1, FADS6, MARCHF6, GPRC6A, TAOK3, TCP10L, LYPLA1, ST3GAL1, TMEM125, MACF1, WASF1, TTLL5, NEFH, MAP7D3, SLC5A6, SETMAR, SLC34A2, LRRC39, PNPLA2, GPIHBP1, ZNF281, SELENBP1, STRADB, VPS16, MTPN, LRRC55, TSSK2, RABL2A, SLC39A4, MOCS3, PSMD9, RPS3A, DNAJC30, TCOF1, UXT, PRELID3A, SLC30A3, EPHB1, HHIP, PSAT1, LRRC49, LHX5, DOCK10, OXGR1, GAST, SPHKAP, CCN5, PPP1R3E, LCP1, TMCC2, GFRA2, IL9R, KCND3, SLC12A8, SLC38A7, SPAG11B, ZDHHC20, RAP1GAP, ZNF74, IFNK, PHB1, ZNF442, SPTLC1, THOC6, PROX1, FAM3D, GJA3, FOXH1, SNAPC1, MPZL1, NAA30, SLAMF8, SPARC, RAC2, IP6K3, SMN2, GPATCH2, FIP1L1, RABAC1, PYDC1, HK1, SLC2A13, MYH8, RFX3, TRANK1, RNF113B, PPP1R1A, SYN3, TAB1, MAOB, XRCC5, LARP1, METTL1, NEK6, GUCA1B, SLC12A9, EDN2, KLF4, RETREG1, PHF19, IL21, GRB10, UGT1A8, UGT2B17, FSHB, TMPRSS5, IL3RA, PRL, ETS1, NDRG1, MRPL47, TUBA4B, TM9SF2, FURIN, KBTBD11, TMEM171, PIK3IP1, MMP16, NEDD4L, KCNN1, MCM6, NACC2, IKBKB, TNRC6A, SUN5, LHX9, FRMPD2, MRPL42, PEBP4, FBH1, RPF1, NPHP4, SH3RF1, GCAT, IRF3, MTUS2, RAB7A, SERPINA11, PURA, GPATCH8, DSC3, KLHDC10, PICALM, RHOXF1, GPR25, RAB36, OPRD1, INPP5D, GTPBP1, NECAB1, LMCD1, FGFR2, UGT2B11, ST3GAL6, NUP155, ZC3H12B, RBM44, E2F1, WBP2, KRTAP5-11, LMO2, SPRR3, POLRMT, OSGIN1, PRDM7, MIEF1, TRPC4AP, LAD1, RAVER1, RGS14, TPD52L2, IGBP1, NCAPG, STARD8, TAS2R10, LCE1C, MAGEL2, SMPD1, IKBKE, TMEM39A, RIMS3, DPH5, STYX, ZMYND15, TUT4, RASSF1, S100A8, PLSCR1, DEFB104B, PLPP3, INTS1, ZNF580, GARIN5B, RCHY1, MEIS1, MAP2K5, SLC26A6, ERCC6L, TMPRSS4, KLC2, PHF8, SHROOM4, PLCE1, TMEM121, HOMER1, GEMIN7, OGFRL1, PDGFC, SH2B1, DYM, TMEM132A, PHKG2, FGD2, MAP2K3, SLF2, HOXA4, HOXC6, KIF18A, TET3, SMARCA1, HES5, SMCHD1, UBE2Q1, RBMS1, RFXAP, PHLDB2, TRIM8, HMGN4, OR5M3, HYLS1, TBC1D22A, MRGPRE, MS4A14, UBE2N, RAB8B, TGM7, MAK, HIGD2A, ZNF738, MAP3K2, FAM170A, SLAMF6, URAD, SGPP2, GPR135, PAQR5, GREB1L, PGBD5, EPM2A, DLX3, FUT8, VN1R4, STAMBPL1, HSPA12B, ZFYVE28, TRPC6, PTPN3, TSPAN16, SCOC, LIMS1, LBR, ENPP6, GDF5, SLC3A1, POFUT1, RPTOR, TBL1XR1, OR2L13, DSG1, USP24, OTUD5, POU3F1, ZSCAN32, POTEH, PNRC1, POLL, ZNF682, SAMD7, SSX4, SERPINB13, H2BC26, VIPR2, HMGB1, PYY, TES, PHPT1, TENT4B, HOXB1, SLC1A5, DLGAP2, RPL28, NEDD8, NCOR1, GPD1L, HACD2, KCNS3, FZD3, FAM78B, RER1, FAM156B, TSHZ2, GABRA6, LY6D, PLCH1, PITPNM3, NUP205, NHS, TSC22D4, ROBO3, GPC4, VPS4A, ZNF665, WASHC5, SNX25, FOXD1, DNAH10, RGS16, TFDP1, ELOA2, ZHX2, GSE1, SLC20A2, FBXO25, SMC3, NCAPG2, KRTAP10-7, PTBP2, ST13, SIX2, MEI1, SESN3, DEFA5, PCDH19, SLC41A3, FLNC, OR9Q2, PF4V1, VGLL3, MSR1, KIFC3, ESRRG, SSBP3, MID1, OR2J3, SNRPD1, MLC1, C1QTNF12, POLD1, TRIP13, FCHSD2, FBLN7, NALF2, TMEM89, AMER3, GATA3, PRSS21, MEIS2, USP5, MAD2L2, SSTR2, OR2S2, SFRP1, METTL8, FSCN1, MET, GLCCI1, PON2, ZAR1, PLK5, HTRA1, GSAP, TAMALIN, POU3F2, DIABLO, TOGARAM1, SPRY2, PRLR, DNAH3, ELF4, SCAPER, XKR7, RBMY1E, RCN1, OCIAD1, ZNF629, NACAD, NEUROD1, WNT10A, SLAMF9, TPK1, SUPT20HL2, KERA, PSMB11, TSLIG3B, DCHS1, FOXA2, SLC30A9, CERS6, TRABD, FAT1, DNAH9, PSME3IP1, SOX21, NTRK1, ZMIZ1, KCNE1, SLC41A1, DEFB123, WWC2, LRRC66, POU4F1, HCN4, SLC12A5, TMEM70, IGF2BP2, KIF2C, PRY2, OR4E2, GIPC3, TRAK1, LRRC7, KCNC1, LRFN2, LGMN, DBX1, SDR16C5, RARG, GCOM1, GYPC, TTR, TXLNA, EPHB2, TIAM2, SETD7, OR4K15, SNUPN, MLPH, P2RX1, SCGB2A1, TUBB8, PACS2, EEA1, DHX29, SYCE1, WDFY2, TMEM87A, PILRA, WNT5B, SERHL2, LRRK2, PAX3, KIF23, SORBS1, TMEM207, KCNS2, MLXIP, REL, MTUS1, ZNF90, FBXL16, RERE, SRSF4, UCN2, IPO7, PARD6B, SLC5A9, MBD5, FLRT2, FBXO38, NTSR1, LSM1, NDOR1, SLITRK1, IL1A, OR56B4, MAP3K7, GPR26, MGAT3, GARIN1A, UBE2NL, SPDEF, LCN6, FOXG1, PUS1, WAPL, RASL10A, PSME4, MLN, KLC1, ITM2C, DCST1, EFHC1, DHRS11, DDOST, SIAH1, TBC1D10B, WNK2, PDGFD, DMWD, GARIN6, MYO9B, NAV2, ZNF790, RGPD3, ZNF546, IRF2BP2, FER1L6, PEX10, MERTK, DPEP1, IDH1, FCN1, SRGN, GABBR2, SNED1, RLIM, MAD2L1, RAB20, NFKBIE, STAB2, LRATD2, ETFRF1, LHCGR, LIMD1, TMEM185B, UBXN6, SLC7A8, PPM1K, SETBP1, MAGI2, DUSP23, ZBTB10, IFNG, OR2K2, GALNTL5, DNAH12, DLX4, TUB, FBXO30, SECTM1, POMP, EDAR, IDI1, NMI, HSBP1, SLC31A2, MYO18B, ORMDL3, SND1, VAX2, SCN5A, RHOG, COP1, PITPNM1, POU3F4, PDIA5, ROGDI, IL1RAPL2, FAM110B, HABP2, PLCB3, TMOD2, MXRA8, MATN2, PEX26, PMS2, KRT77, DSEL, NFATC2, TMEM87B, GNG2, GLRX3, OGDH, TMEM9B, GLS, NOS1, IL20RB, ZNF280B, KLHL23, SLC31A1, NCOA1, FST, FKBP2, SSX4B, KDM6B, INPP5K, PDK4, UPF3A, MTR, EPHB4, SPIN4, FMN1, TMEM151A, GAR1, SPEG, ZBTB8B, OR52B4, EHD4, TMEM143, TMEM205, SSX7, EBF1, UBE2L6, LPCAT3, GPR65, FAM20A
Column: srep30343-s4.xls-HG_ND-p-value
Caption: Supplementary Table S3

Paper: PMC4960552 (part 2 of 2)
